Paper: PMC10820991 (part 1 of 2)
Source: Rummagene, which extracts columns of genes from supplementary tables. Genes are given as human symbols even where the study used another organism, and not in the table's order.

Column: Table_1.xlsx-Treg_activation-Unnamed_0; Table_1.xlsx-Treg_activation-gene
Genes (1409): AAK1, ABCF1, ABRACL, ACAA2, ACADM, ACADVL, ACAP1, ACAT1, ACAT2, ACIN1, ACOT7, ACP1, ACSL4, ACTB, ACTG1, ACTL6A, ACTR2, ACTR3, ADI1, ADISSP, ADK, ADRM1, ADTRP, AHCY, AHSA1, AIFM1, AK2, AKR1B1, ALYREF, AMD1, ANAPC11, ANAPC15, ANAPC5, ANKRD12, ANLN, ANP32A, ANP32B, ANP32E, ANXA2, ANXA2R, ANXA5, ANXA6, AP2S1, APOBEC3C, APOL6, ARG2, ARHGAP11A, ARHGAP25, ARHGDIA, ARHGDIB, ARID5A, ARL4C, ARL6IP4, ARL6IP5, ARLN, ARPC1B, ARPC2, ARPC3, ARPC4, ARPC5, ARPP19, ASB2, ASF1B, ASPM, ASXL1, ATAD2, ATAD5, ATIC, ATM, ATOX1, ATP13A3, ATP1B3, ATP2A2, ATP5F1A, ATP5F1B, ATP5F1C, ATP5IF1, ATP5MC1, ATP5MC3, ATP5MF, ATP5MG, ATP5MJ, ATP5PF, ATP6V0E1, ATXN1, AURKA, AURKAIP1, AURKB, B2M, BAG2, BANF1, BARD1, BATF, BATF3, BAX, BAZ1B, BBX, BCL2, BCL2L12, BEX4, BIRC2, BIRC3, BIRC5, BLM, BLOC1S1, BOLA3, BRCA1, BRCA2, BRD2, BRD7, BRI3BP, BST2, BTG1, BUB1, BUB1B, BUB3, BUD31, BZW1, BZW2, C12orf57, C12orf75, C1QBP, C1orf35, C21orf58, CACYBP, CALCOCO2, CALM2, CALM3, CALR, CAMK4, CANX, CAP1, CAPRIN1, CAPZA1, CARD16, CARHSP1, CASK, CASP1, CASP3, CASP4, CASP8, CAST, CBR3, CBX1, CBX3, CBX5, CCAR1, CCDC124, CCDC137, CCDC167, CCDC18, CCDC25, CCDC34, CCDC66, CCNA2, CCNB1, CCNB2, CCND2, CCNE1, CCNE2, CCNF, CCP110, CCSER2, CCT2, CCT3, CCT4, CCT5, CCT6A, CCT7, CCT8, CD247, CD37, CD38, CD3D, CD3E, CD44, CD48, CD53, CD55, CD59, CD63, CD7, CD70, CD74, CDC123, CDC20, CDC25B, CDC45, CDC6, CDCA2, CDCA3, CDCA4, CDCA5, CDCA7, CDCA7L, CDCA8, CDK1, CDK4, CDK6, CDKN1B, CDKN3, CDT1, CDV3, CENPA, CENPE, CENPF, CENPH, CENPK, CENPM, CENPN, CENPU, CENPV, CENPW, CENPX, CEP152, CEP55, CEP57, CFAP36, CFL1, CHAC2, CHAF1A, CHCHD1, CHCHD2, CHD4, CHD7, CHEK1, CIAO2A, CIP2A, CIRBP, CISD1, CISD2, CISH, CIT, CKAP2, CKAP2L, CKAP5, CKS1B, CKS2, CLDND1, CLEC2B, CLIC1, CLINT1, CLIP1, CLPP, CLSPN, CLTA, CLTC, CMAS, CMC2, CMSS1, CMTM6, CNBP, CNN2, CNOT6L, COA6, COMMD4, COPRS, COPS3, CORO1A, COTL1, COX17, COX5A, COX6A1, COX6C, COX7A2, COX7B, COX8A, COXFA4, CPAP, CREBRF, CREM, CRYBG1, CSE1L, CTCF, CTLA4, CTNNAL1, CTPS1, CTSS, CWF19L2, CXCR4, CXCR6, CYC1, CYCS, CYLD, DAZAP1, DBF4, DBI, DCAF13, DCPS, DCTPP1, DCUN1D5, DDHD1, DDX1, DDX39A, DDX46, DDX5, DDX60, DECR1, DEK, DEPDC1, DESI1, DHFR, DHX15, DHX9, DIAPH3, DKC1, DLGAP5, DNA2, DNAJA1, DNAJA2, DNAJC15, DNAJC9, DNMT1, DPM1, DRAP1, DSCC1, DSN1, DTL, DTX3L, DTYMK, DUSP4, DUT, DYNLL1, DYNLRB1, DYNLT1, DYNLT2B, E2F1, E2F2, E2F8, EBNA1BP2, EBP, ECT2, EED, EEF1D, EEF1E1, EEIG1, EIF1, EIF1AX, EIF2AK1, EIF2AK2, EIF2S1, EIF2S2, EIF3A, EIF3B, EIF3I, EIF3J, EIF4A2, EIF4A3, EIF4B, EIF4EBP1, EIF4G1, EIF4G2, EIF4H, EIF5A, EIF5B, ELOC, EMB, ENO1, ENSA, ENY2, EPB41, EPB41L2, EPC1, EPRS1, EPSTI1, ERH, ERI1, ESCO2, ESYT1, ETF1, ETFA, ETFB, EVA1B, EVI2A, EVI2B, EWSR1, EXOSC8, EZH2, EZR, F5, FABP5, FAM107B, FAM111A, FAM111B, FAM120A, FANCA, FANCD2, FANCI, FARSB, FAU, FBL, FBLN5, FBXO34, FBXO5, FDPS, FEN1, FH, FIBP, FKBP1A, FKBP3, FLNA, FLT3LG, FOXM1, FOXP3, FRMD4B, FTH1, G3BP1, GADD45B, GALM, GAPDH, GAR1, GART, GBP1, GBP2, GBP4, GBP5, GCC2, GCLM, GDI2, GGCT, GGH, GIMAP1, GIMAP2, GIMAP4, GIMAP6, GIMAP7, GINS2, GINS4, GLO1, GLRX, GLRX5, GMFG, GMNN, GMPS, GNAI2, GNAS, GNB1, GNG5, GNL3, GOT2, GPATCH4, GPI, GPN3, GPR183, GRAP2, GRK2, GRSF1, GSPT1, GSTK1, GSTO1, GSTP1, GTF2A2, GTF2F2, GTF3A, GTF3C6, GTPBP4, GTSE1, GUK1, GZMM, H1-1, H1-2, H1-3, H1-4, H1-5, H2AC11, H2AC12, H2AC14, H2AC15, H2AC16, H2AC20, H2AC4, H2AC6, H2AJ, H2AX, H2AZ1, H2AZ2, H2BC18, H2BC3, H2BC9, H3-3A, H3-3B, H3C10, H3C2, H3C7, H3C8, H4C3, H4C4, H4C5, H4C8, HADHA, HAPLN3, HAT1, HAUS1, HAUS6, HCST, HDAC1, HDAC2, HDAC7, HDGF, HDIP1, HEBP2, HELLS, HIBCH, HINT1, HINT2, HIRIP3, HJURP, HLA-A, HLA-B, HLA-C, HLA-DMA, HLA-DPA1, HLA-DQA1, HLA-DQA2, HLA-DQB1, HLA-DRA, HLA-DRB1, HLA-E, HLA-F, HMGA1, HMGB1, HMGB2, HMGB3, HMGN1, HMGN2, HMGN3, HMMR, HMOX1, HNRNPA1, HNRNPA2B1, HNRNPA3, HNRNPAB, HNRNPC, HNRNPD, HNRNPF, HNRNPH1, HNRNPK, HNRNPL, HNRNPLL, HNRNPM, HNRNPR, HNRNPU, HNRNPUL1, HPGD, HPRT1, HSBP1, HSD17B10, HSP90AA1, HSP90AB1, HSP90B1, HSPA4, HSPA8, HSPA9, HSPD1, HSPE1, HSPH1, HTATIP2, HTATSF1, HTRA2, IARS1, ICOS, IDI1, IDS, IFI27L1, IFI27L2, IFI35, IFI6, IFIH1, IFIT3, IFIT5, IFITM2, IFT25, IKBIP, IL10RA, IL16, IL1R1, IL1R2, IL2RA, IL2RB, IL2RG, IL32, IL7R, ILF2, ILF3, IMMT, IMPDH2, INCENP, INSIG1, IPO5, IPO7, IQGAP1, IRF1, IRF2BP2, IRF4, IRS2, ISCU, ISG15, ISG20, ISOC2, ITGAE, ITGB1, ITGB1BP1, ITGB3BP, ITM2A, ITM2B, JPT1, KAT2B, KAT6A, KDM1A, KDSR, KGD4, KHDRBS1, KHSRP, KIAA0040, KIF11, KIF14, KIF15, KIF18A, KIF20B, KIF21A, KIF22, KIF23, KIF2C, KIF4A, KIFC1, KLF6, KMT5A, KNL1, KNSTRN, KNTC1, KPNA2, KPNA3, KPNB1, LAMTOR2, LAPTM5, LARP1, LBR, LCP1, LCP2, LDHA, LDHB, LEF1, LEPROTL1, LGALS1, LGALS3, LGMN, LIG1, LIMS1, LMNB1, LMNB2, LPAR6, LPP, LRPPRC, LRR1, LRRC59, LRRCC1, LRRFIP1, LRRFIP2, LSM2, LSM3, LSM4, LSM5, LSM6, LSM7, LSP1, LTA, LTB, LY6E, LYAR, LYPLA1, LYRM4, LYZ, MACROH2A1, MAD2L1, MAF, MAGOHB, MAML2, MAN1A1, MAP3K1, MASTL, MAT2A, MAZ, MBD2, MBP, MCM10, MCM2, MCM3, MCM4, MCM5, MCM6, MCM7, MCTS1, MCUR1, MDH1, MDH2, MELK, MEOX1, METAP2, MICAL2, MICOS10, MIF, MIS18A, MIS18BP1, MKI67, MKRN1, MLEC, MND1, MPC2, MPHOSPH8, MPHOSPH9, MRPL11, MRPL12, MRPL13, MRPL14, MRPL15, MRPL16, MRPL18, MRPL19, MRPL22, MRPL23, MRPL27, MRPL3, MRPL36, MRPL37, MRPL4, MRPL40, MRPL51, MRPL52, MRPS11, MRPS12, MRPS15, MRPS16, MRPS25, MRPS26, MRPS33, MRPS34, MRTO4, MSH2, MSH6, MSN, MT-CO3, MT-ND5, MT-ND6, MT1E, MT2A, MTCH2, MTDH, MTERF4, MTFR2, MTHFD1, MTHFD2, MTPN, MX1, MXD3, MXI1, MYB, MYBL2, MYC, MYH9, MYL12A, MYL12B, MYL6, MYL6B, MYO1G, MZB1, MZT1, MZT2A, MZT2B, N4BP1, N4BP2L2, NAA38, NAA50, NABP2, NAP1L1, NAP1L4, NASP, NBDY, NCAPD2, NCAPD3, NCAPG, NCAPG2, NCAPH, NDC80, NDUFA12, NDUFA2, NDUFA6, NDUFAB1, NDUFAF8, NDUFB10, NDUFB2, NDUFB3, NDUFB6, NDUFB7, NDUFB8, NDUFC2, NDUFS5, NDUFS6, NDUFV1, NDUFV2, NEDD8, NEIL3, NEK2, NET1, NETO2, NHERF1, NHP2, NME1, NOC3L, NOLC1, NONO, NOP14, NOP53, NOP56, NOP58, NOPCHAP1, NPM1, NPM3, NQO1, NR3C1, NSD2, NSD3, NSMCE3, NTAN1, NTHL1, NUB1, NUCKS1, NUCLEOLIN, NUDC, NUDCD2, NUDT1, NUDT21, NUDT5, NUF2, NUP37, NUP62, NUSAP1, NUTF2, OAS1, OAS3, OAZ1, ODC1, OLA1, OPTN, ORC6, ORMDL1, OXCT1, OXSR1, P4HB, PA2G4, PABPC1, PABPC4, PABPN1, PAFAH1B3, PAG1, PAICS, PARK7, PARP1, PARP14, PARP9, PARPBP, PASK, PBK, PCBP2, PCLAF, PCMT1, PCNA, PCNT, PDAP1, PDCD4, PDCD5, PDE3B, PDE4B, PDHA1, PDIA6, PDS5A, PDS5B, PDXK, PEBP1, PELP1, PERP, PFDN5, PFKP, PFN1, PGAM1, PGK1, PGP, PHB1, PHB2, PHF11, PHF19, PHF3, PHPT1, PIGX, PIK3IP1, PIK3R1, PIM1, PIM3, PKM, PKMYT1, PLAAT4, PLCG2, PLEKHO1, PLK1, PMAIP1, PMVK, PNISR, PNN, PNP, PNRC1, POC1A, POLA1, POLD2, POLD3, POLE2, POLE3, POLQ, POLR2E, POLR2F, POLR2H, POLR2J, POLR3K, POMP, POP7, PPA1, PPIA, PPIF, PPIH, PPM1G, PPM1K, PPP1CA, PPP1R14B, PPP1R7, PPP2R5C, PPP6R1, PRDM1, PRDX1, PRDX2, PRDX3, PRDX5, PRDX6, PRELID1, PRELID3B, PRIM1, PRKDC, PRMT1, PRMT2, PRPF40A, PRR11, PSMA2, PSMA3, PSMA4, PSMA5, PSMA7, PSMB1, PSMB2, PSMB3, PSMB5, PSMB6, PSMB7, PSMB8, PSMC1, PSMC3, PSMC5, PSMD1, PSMD11, PSMD12, PSMD14, PSMD2, PSMD3, PSMD4, PSMD7, PSMD8, PSME2, PSME3IP1, PSMG1, PTBP1, PTGES3, PTMA, PTMS, PTPN11, PTPN4, PTPN6, PTPN7, PTTG1, PURB, PXMP2, PYCARD, R3HDM2, RAB11FIP1, RAB27A, RAB8A, RAB8B, RABAC1, RABL6, RACGAP1, RAD18, RAD21, RAD23A, RAD23B, RAD51AP1, RAD51C, RALBP1, RALY, RAN, RANBP1, RANGAP1, RARS1, RBBP4, RBBP7, RBBP8, RBCK1, RBM17, RBM25, RBM3, RBM8A, RBMX, RBX1, RCC2, RCSD1, RDX, RECQL, RESF1, RFC2, RFC3, RFC4, RFC5, RFLNB, RGCC, RGS1, RHOA, RHOH, RIPOR2, RMDN1, RMI1, RMI2, RNASEH1, RNASEH2B, RNASEH2C, RNASET2, RNF126, RNF19A, RNPS1, RORA, RPA3, RPL10, RPL11, RPL13, RPL13A, RPL14, RPL17, RPL18, RPL19, RPL21, RPL22, RPL22L1, RPL26, RPL26L1, RPL3, RPL30, RPL32, RPL34, RPL35A, RPL36, RPL37, RPL38, RPL39, RPL39L, RPL4, RPL41, RPL5, RPL9, RPLP0, RPLP2, RPP30, RPS10, RPS12, RPS13, RPS14, RPS15, RPS15A, RPS16, RPS18, RPS2, RPS20, RPS21, RPS23, RPS25, RPS26, RPS27, RPS27A, RPS28, RPS29, RPS3, RPS3A, RPS6, RPS8, RRM1, RRM2, RRP1B, RTKN2, RTRAF, RUVBL1, S100A11, S100A4, SAC3D1, SAE1, SAMD1, SAMD9, SAMD9L, SAMHD1, SAMSN1, SAP30, SARAF, SASS6, SAT1, SCAND1, SEC11A, SEC11C, SEC61B, SEC62, SELENOM, SELENOW, SEM1, SERBP1, SERPINB1, SESN3, SET, SF1, SF3B2, SF3B3, SFPQ, SFT2D1, SFXN1, SGO1, SGO2, SH3BGRL3, SHCBP1, SHMT2, SHPRH, SIRPG, SIVA1, SKA1, SKA2, SKA3, SLBP, SLC25A11, SLC25A3, SLC25A5, SLC27A2, SLC43A3, SLC7A5, SLFN5, SLIRP, SLTM, SLX9, SMAD4, SMAP2, SMARCA4, SMARCC1, SMC1A, SMC2, SMC3, SMC4, SMC6, SMCHD1, SMS, SNF8, SNRNP25, SNRNP40, SNRNP70, SNRPA, SNRPA1, SNRPB, SNRPC, SNRPD1, SNRPD2, SNRPD3, SNRPE, SNRPF, SNRPG, SNRPN, SNX10, SNX5, SNX6, SNX9, SOCS1, SOCS2, SOD1, SORL1, SOS1, SOX4, SP100, SP110, SPAG5, SPC25, SPDL1, SPTBN1, SQLE, SRI, SRM, SRP72, SRP9, SRPK1, SRRT, SRSF1, SRSF10, SRSF11, SRSF2, SRSF3, SRSF4, SRSF5, SRSF7, SRSF8, SRSF9, SSBP1, SSNA1, SSRP1, STAT1, STIL, STIP1, STK17B, STK38, STK4, STMN1, STOML2, STRAP, STRBP, SUB1, SUCLG1, SUMO1, SUPT16H, SUZ12, SVIP, SYNCRIP, SYNE1, SYNE2, TACC1, TACC3, TADA3, TAF15, TAGLN2, TALDO1, TAP1, TAPBP, TBCC, TCERG1, TCF19, TCF7, TCOF1, TCP1, TDG, TEX30, TFAM, TFDP1, TFRC, TGIF1, THOC7, THRAP3, TIGIT, TIMCC, TIMELESS, TIMM10, TIMM13, TIMM17A, TIMM8B, TIPIN, TIPRL, TK1, TKT, TMA16, TMED8, TMEM106C, TMEM123, TMEM160, TMEM204, TMEM258, TMEM59, TMPO, TMSB10, TNFRSF14, TNFRSF18, TNFRSF1B, TNFRSF9, TNFSF10, TNRC6B, TOMM40, TOMM7, TOP1, TOP2A, TOPBP1, TPGS2, TPI1, TPM3, TPM4, TPR, TPT1, TPX2, TRA2B, TRADD, TRAF5, TRAP1, TRIM22, TRIM28, TRIP13, TROAP, TSR1, TTC3, TTF2, TTK, TTN, TUBA1B, TUBA1C, TUBB, TUBB4B, TUBG1, TUFM, TXLNA, TXN, TXN2, TXNDC17, TXNIP, TXNL4A, TXNRD1, TYMP, TYMS, UBA1, UBA2, UBAP2L, UBB, UBC, UBE2A, UBE2C, UBE2D2, UBE2I, UBE2J1, UBE2L3, UBE2L6, UBE2M, UBE2N, UBE2S, UBE2T, UBE2V2, UBTF, UBXN7, UCHL3, UCHL5, UCK2, UFD1, UGP2, UHRF1, UNG, UPF3B, UPP1, UQCC2, UQCRC1, UQCRC2, UQCRFS1, UQCRH, UQCRQ, USP1, USP14, USP15, UTP11, VAMP2, VAMP5, VBP1, VCP, VDAC1, VDAC2, VDAC3, VIM, VMA21, VPS13C, VPS29, VRK1, WBP4, WDHD1, WDR1, WDR54, WDR76, WEE1, XAF1, XPO1, XRCC2, XRCC5, XRCC6, XRN1, YBX1, YEATS4, YPEL3, YWHAE, YWHAG, YWHAH, YWHAQ, YWHAZ, ZBTB32, ZC3H6, ZCRB1, ZDHHC12, ZFAND6, ZFP14, ZFP36L2, ZNF101, ZNF267, ZNF326, ZNF44, ZNF706, ZNF766, ZWINT

Column: Table_1.xlsx-Thelper_activation-Unnamed_0
Genes (844): ADAM19, ADD3, ADI1, AFDN, AHI1, AHNAK, ALOX5AP, ALYREF, ANAPC15, ANK3, ANKRD12, ANLN, ANP32B, ANP32E, ANXA1, ANXA11, ANXA2, ANXA5, APOBEC3G, APOL6, APRT, ARAP2, ARHGAP11A, ARHGDIB, ARID4B, ARID5B, ARL6IP1, ARL6IP5, ARLN, ARMH1, ARPC2, ARPC5, ARRDC2, ARRDC3, ASF1B, ASPM, ATAD2, ATAD5, ATM, ATP5F1A, ATP5F1E, ATP5MC3, ATP6V0E1, ATP6V1G1, ATXN1, AURKA, AURKB, B2M, BACH2, BARD1, BATF, BAZ1B, BCL2, BCL2A1, BCL2L11, BCL2L12, BEX2, BHLHE40, BICDL1, BIRC2, BIRC3, BIRC5, BLM, BRCA1, BRCA2, BRI3BP, BST2, BTG1, BTG2, BUB1, BUB1B, BUB3, C12orf57, C12orf75, C21orf58, CACYBP, CALM2, CALM3, CAPG, CARHSP1, CBLB, CBX3, CBX5, CCDC107, CCDC18, CCDC34, CCDC6, CCL20, CCL5, CCNA2, CCNB1, CCNB2, CCND2, CCNE2, CCNF, CCR6, CCR7, CCT5, CD2, CD27, CD37, CD3D, CD3E, CD40LG, CD44, CD48, CD52, CD59, CD63, CD69, CD7, CD82, CD83, CD96, CDC14A, CDC20, CDC25B, CDC37, CDC42EP3, CDC45, CDC6, CDCA2, CDCA3, CDCA5, CDCA7, CDCA8, CDK1, CDK4, CDK5RAP2, CDKN3, CDT1, CENPA, CENPE, CENPF, CENPH, CENPK, CENPM, CENPN, CENPU, CENPW, CEP152, CEP55, CEP57, CEP78, CFLAR, CHAF1A, CHCHD2, CHEK1, CIP2A, CIRBP, CISD3, CISH, CIT, CKAP2, CKAP2L, CKAP5, CKLF, CKS1B, CKS2, CLEC12A, CLEC2B, CLIC1, CLK1, CLSPN, CMTM6, CNN2, CNOT6L, CNTRL, COL6A1, COL6A2, COMMD6, COTL1, COX5A, COX8A, CPAP, CR2, CREBRF, CREM, CSE1L, CSF2, CST7, CSTB, CTCF, CTNNAL1, CTSC, CTSL, CXCR4, CXCR6, CYLD, CYSLTR1, CYTIP, DBF4, DDHD1, DDIT4, DDX24, DDX39A, DDX5, DDX51, DDX60, DEK, DEPDC1, DEPDC1B, DHFR, DHRS7, DIAPH3, DLGAP5, DNAJC9, DNMT1, DPP4, DSCC1, DTL, DTYMK, DUSP2, DUSP21, DUSP5, DUT, DYNLT3, E2F8, EBP, ECT2, EEF1A1, EFHD2, EGR2, EHD4, EIF3A, EIF3G, EIF4A2, ELAPOR1, ELF1, EML4, EPSTI1, ERH, ESCO2, EVI2A, EVI2B, EXOSC8, EZH2, FABP5, FAM111A, FAM111B, FAM89B, FANCD2, FANCI, FAU, FBXO34, FBXO5, FEN1, FGFR1, FKBP11, FKBP2, FOS, FOSB, FOXM1, FRMD4B, FURIN, FXYD5, FYB1, FYN, G3BP2, GADD45B, GALM, GBP1, GBP4, GBP5, GCC2, GGCT, GGH, GIMAP4, GINS2, GLRX, GLRX5, GMFG, GMNN, GMPS, GNAI2, GNG4, GNG8, GPR155, GPR183, GPR65, GPX4, GSTK1, GTF3A, GTSE1, GZMB, GZMM, H1-1, H1-10, H1-2, H1-3, H1-4, H1-5, H2AC11, H2AC12, H2AC14, H2AC15, H2AC16, H2AC20, H2AC6, H2AX, H2AZ1, H2AZ2, H2BC18, H2BC9, H3-3A, H3C10, H3C2, H3C7, H3C8, H4C3, H4C4, H4C8, HAT1, HAUS1, HBP1, HCST, HDGF, HELLS, HIF1A, HINT2, HIPK2, HIRIP3, HIVEP1, HJURP, HLA-A, HLA-B, HLA-C, HLA-DPA1, HLA-DRA, HLA-DRB1, HLA-E, HLA-F, HMGA1, HMGB1, HMGB2, HMGB3, HMGN2, HMMR, HNRNPA2B1, HNRNPAB, HNRNPC, HNRNPD, HNRNPF, HNRNPR, HOPX, HP1BP3, HSP90AA1, HSPA8, HSPD1, HYCC1, ID2, ID3, IDH2, IDS, IER2, IER5, IFI16, IFI27L1, IFI35, IFI6, IFIH1, IFIT3, IFITM2, IFNG, IFT25, IL10RA, IL2RA, IL2RB, IL2RG, IL32, IL4I1, IL6ST, INCENP, IRF1, IRF2BP2, ISCU, ISG15, ISG20, ITGAE, ITGB1, ITGB1BP1, ITK, ITM2B, ITPR2, JAML, JMJD1C, JPT1, JUN, JUNB, JUND, KAT6B, KDM5B, KDM6B, KDSR, KIF11, KIF14, KIF15, KIF18A, KIF20B, KIF22, KIF23, KIF2C, KIF4A, KIFC1, KLF2, KLF6, KLRB1, KMT2E, KNL1, KNSTRN, KPNA2, KPNB1, LAG3, LAPTM5, LAYN, LBH, LBR, LCP2, LDHA, LDHB, LEF1, LEPROTL1, LGALS1, LGALS3, LIG1, LMNA, LMNB1, LMO4, LPAR6, LPIN2, LRR1, LRRN3, LSM2, LSM3, LSM4, LSM5, LST1, LTA, LTB, LYAR, LYST, MACROH2A1, MAD2L1, MAF, MAL, MAML2, MBP, MCL1, MCM10, MCM2, MCM3, MCM4, MCM5, MCM6, MCM7, MELK, MICOS13, MIS18A, MIS18BP1, MKI67, MLLT6, MND1, MRPL27, MRPL37, MRPL51, MSH2, MSH6, MT-ND3, MT2A, MTHFD1, MX1, MXD3, MXD4, MYB, MYBL1, MYBL2, MYDGF, MYL12B, MYL6, MYO1G, MZT1, MZT2A, MZT2B, N4BP2L2, NAA38, NACA, NAMPT, NAP1L1, NASP, NBDY, NCAPD2, NCAPD3, NCAPG, NCAPG2, NCAPH, NCF1, NCOA7, NDC80, NDFIP2, NDNF, NDUFV2, NEDD9, NEIL3, NEK2, NFAT5, NFE2L3, NFKB1, NFKBIA, NHERF1, NICOL1, NKG7, NMB, NME1, NOP53, NOP56, NR3C1, NR4A1, NSD2, NUCB2, NUCKS1, NUCLEOLIN, NUDC, NUDT1, NUDT11, NUDT21, NUF2, NUSAP1, ORC6, OST4, OXCT1, PA2G4, PAG1, PAICS, PARP1, PARPBP, PASK, PBK, PBXIP1, PCLAF, PCNA, PCNT, PDCD4, PDE3B, PDE4B, PFDN5, PGM2L1, PGP, PHACTR2, PHF11, PHF19, PHLDA1, PHTF2, PIF1, PIK3IP1, PLAAT4, PLAC8, PLCG2, PLK1, PLP2, PMVK, PNISR, PNRC1, POLD3, POLQ, PPM1G, PPP1CA, PPP1R15A, PRDX2, PRDX3, PRDX4, PRIM1, PRKDC, PRNP, PRR11, PSIP1, PSME1, PSMG1, PTGES3, PTMA, PTPRC, PTTG1, RAB11FIP1, RAB8B, RABAC1, RABL6, RACGAP1, RAD21, RAD51AP1, RAD51C, RAN, RANBP1, RAP1A, RASGRP2, RBBP7, RBBP8, RBM17, RBPJ, RCBTB2, RECQL, REL, RELB, RESF1, RFC2, RFC3, RFC4, RGCC, RGS1, RGS10, RGS16, RILPL2, RNASEH2B, RNASEH2C, RNASET2, RNF19A, RORA, RPA3, RPL10, RPL11, RPL13, RPL14, RPL18, RPL19, RPL21, RPL26, RPL28, RPL30, RPL31, RPL32, RPL34, RPL35A, RPL36AL, RPL37, RPL39, RPL39L, RPL41, RPL9, RPLP1, RPS10, RPS12, RPS13, RPS14, RPS15, RPS15A, RPS19, RPS23, RPS24, RPS25, RPS26, RPS27, RPS27A, RPS28, RPS29, RPS8, RRM1, RRM2, RRP15, RSRP1, RUNX3, S100A11, S100A4, S100A6, S1PR1, S1PR4, SAC3D1, SAE1, SAMSN1, SARAF, SASS6, SAT1, SATB1, SBDS, SDF2L1, SDF4, SEC61B, SEC61G, SEC62, SELENOK, SELENOS, SELL, SENP7, SERBP1, SERINC1, SESN3, SET, SFPQ, SGO1, SGO2, SH2D2A, SH3BGRL3, SHCBP1, SIVA1, SKA1, SKA2, SKA3, SKIL, SLA, SLAMF1, SLBP, SLC25A5, SLC35D2, SLC5A3, SMC1A, SMC2, SMC3, SMC4, SMC6, SNRNP25, SNRPB, SNRPD1, SNRPE, SNRPG, SNX9, SOCS1, SOS1, SPAG5, SPC25, SPDL1, SPTBN1, SQSTM1, SRGN, SRSF10, SRSF2, SRSF3, SRSF5, SRSF7, SSR4, SSRP1, STAT3, STIL, STK17A, STK17B, STK4, STMN1, SUB1, SUPT16H, SUZ12, SYTL3, TACC3, TAF15, TAF7, TAGAP, TALDO1, TANK, TAPBP, TBC1D4, TCF19, TCF7, TCP1, TFDP1, TFRC, TGFBR2, THRAP3, TIGIT, TIMP1, TK1, TLE4, TLE5, TMEM106C, TMEM123, TMEM160, TMEM273, TMPO, TNF, TNFAIP3, TNFAIP8, TNFRSF14, TNFRSF18, TNFRSF1B, TNFRSF4, TNFSF10, TNFSF13B, TNFSF14, TNFSF8, TNIP2, TNIP3, TNRC6B, TOMM7, TOP2A, TOPBP1, TOX2, TP53INP1, TPGS2, TPM4, TPR, TPT1, TPX2, TRAM1, TRAT1, TRIM22, TROAP, TSC22D3, TSHZ2, TSPAN2, TTC3, TTF2, TTK, TUBA1B, TUBA1C, TUBB, TUBB1, TUBB4B, TXN, TXNIP, TXNRD1, TYMP, TYMS, UBALD2, UBC, UBE2C, UBE2S, UBE2T, UFM1, UHRF1, UPP1, UQCC2, USP1, USP15, VAMP2, VDAC3, VRK1, WARS1, WDR1, WDR76, WHAMM, XAF1, XBP1, XPO1, XRCC5, XRCC6, YBX1, YEATS4, YPEL3, YPEL5, YWHAH, YWHAQ, ZBTB1, ZBTB20, ZDHHC12, ZFP36, ZFP36L1, ZFP36L2, ZNF267, ZNF706, ZWINT

Column: Table_1.xlsx-Thelper_activation-gene
Genes (837): ADAM19, ADD3, ADI1, AFDN, AHI1, AHNAK, ALOX5AP, ALYREF, ANAPC15, ANK3, ANKRD12, ANLN, ANP32B, ANP32E, ANXA1, ANXA2, ANXA5, APOBEC3G, APOL6, APRT, ARAP2, ARHGAP11A, ARHGDIB, ARID4B, ARID5B, ARL6IP1, ARL6IP5, ARLN, ARMH1, ARPC2, ARPC5, ARRDC2, ARRDC3, ASF1B, ASPM, ATAD2, ATAD5, ATM, ATP5F1A, ATP5F1E, ATP5MC3, ATP6V0E1, ATP6V1G1, ATXN1, AURKA, AURKB, B2M, BACH2, BARD1, BATF, BAZ1B, BCL2, BCL2A1, BCL2L11, BCL2L12, BEX2, BHLHE40, BICDL1, BIRC2, BIRC3, BIRC5, BLM, BRCA1, BRCA2, BRI3BP, BST2, BTG1, BTG2, BUB1, BUB1B, BUB3, C12orf57, C12orf75, C21orf58, CACYBP, CALM2, CALM3, CAPG, CARHSP1, CBLB, CBX3, CBX5, CCDC107, CCDC18, CCDC34, CCDC6, CCL20, CCL5, CCNA2, CCNB1, CCNB2, CCND2, CCNE2, CCNF, CCR6, CCR7, CCT5, CD2, CD27, CD37, CD3D, CD3E, CD40LG, CD44, CD48, CD52, CD59, CD63, CD69, CD7, CD82, CD83, CD96, CDC14A, CDC20, CDC25B, CDC37, CDC42EP3, CDC45, CDC6, CDCA2, CDCA3, CDCA5, CDCA7, CDCA8, CDK1, CDK4, CDK5RAP2, CDKN3, CDT1, CENPA, CENPE, CENPF, CENPH, CENPK, CENPM, CENPN, CENPU, CENPW, CEP152, CEP55, CEP57, CEP78, CFLAR, CHAF1A, CHCHD2, CHEK1, CIP2A, CIRBP, CISD3, CISH, CIT, CKAP2, CKAP2L, CKAP5, CKLF, CKS1B, CKS2, CLEC2B, CLIC1, CLK1, CLSPN, CMTM6, CNN2, CNOT6L, CNTRL, COL6A1, COL6A2, COMMD6, COTL1, COX5A, COX8A, CPAP, CREBRF, CREM, CSE1L, CSF2, CST7, CSTB, CTCF, CTNNAL1, CTSC, CTSL, CXCR4, CXCR6, CYLD, CYSLTR1, CYTIP, DBF4, DDHD1, DDIT4, DDX24, DDX39A, DDX5, DDX60, DEK, DEPDC1, DEPDC1B, DHFR, DHRS7, DIAPH3, DLGAP5, DNAJC9, DNMT1, DPP4, DSCC1, DTL, DTYMK, DUSP2, DUSP5, DUT, DYNLT3, E2F8, EBP, ECT2, EEF1A1, EFHD2, EGR2, EHD4, EIF3A, EIF3G, EIF4A2, ELAPOR1, ELF1, EML4, EPSTI1, ERH, ESCO2, EVI2A, EVI2B, EXOSC8, EZH2, FABP5, FAM111A, FAM111B, FAM89B, FANCD2, FANCI, FAU, FBXO34, FBXO5, FEN1, FGFR1, FKBP11, FKBP2, FOS, FOSB, FOXM1, FRMD4B, FURIN, FXYD5, FYB1, FYN, G3BP2, GADD45B, GALM, GBP1, GBP4, GBP5, GCC2, GGCT, GGH, GIMAP4, GINS2, GLRX, GLRX5, GMFG, GMNN, GMPS, GNAI2, GNG4, GNG8, GPR155, GPR183, GPR65, GPX4, GSTK1, GTF3A, GTSE1, GZMB, GZMM, H1-1, H1-10, H1-2, H1-3, H1-4, H1-5, H2AC11, H2AC12, H2AC14, H2AC15, H2AC16, H2AC20, H2AC6, H2AX, H2AZ1, H2AZ2, H2BC18, H2BC9, H3-3A, H3C10, H3C2, H3C7, H3C8, H4C3, H4C4, H4C8, HAT1, HAUS1, HBP1, HCST, HDGF, HELLS, HIF1A, HINT2, HIPK2, HIRIP3, HIVEP1, HJURP, HLA-A, HLA-B, HLA-C, HLA-DPA1, HLA-DRA, HLA-DRB1, HLA-E, HLA-F, HMGA1, HMGB1, HMGB2, HMGB3, HMGN2, HMMR, HNRNPA2B1, HNRNPAB, HNRNPC, HNRNPD, HNRNPF, HNRNPR, HOPX, HP1BP3, HSP90AA1, HSPA8, HSPD1, HYCC1, ID2, ID3, IDH2, IDS, IER2, IER5, IFI16, IFI27L1, IFI35, IFI6, IFIH1, IFIT3, IFITM2, IFNG, IFT25, IL10RA, IL2RA, IL2RB, IL2RG, IL32, IL4I1, IL6ST, IL7R, INCENP, IRF1, IRF2BP2, ISCU, ISG15, ISG20, ITGAE, ITGB1, ITGB1BP1, ITK, ITM2B, ITPR2, JAML, JMJD1C, JPT1, JUN, JUNB, JUND, KAT6B, KDM5B, KDM6B, KDSR, KIF11, KIF14, KIF15, KIF18A, KIF20B, KIF22, KIF23, KIF2C, KIF4A, KIFC1, KLF2, KLF6, KLRB1, KMT2E, KNL1, KNSTRN, KPNA2, KPNB1, LAG3, LAPTM5, LAYN, LBH, LBR, LCP2, LDHA, LDHB, LEF1, LEPROTL1, LGALS1, LGALS3, LIG1, LMNA, LMNB1, LMO4, LPAR6, LPIN2, LRR1, LRRN3, LSM2, LSM3, LSM4, LSM5, LST1, LTA, LTB, LYAR, LYST, MACROH2A1, MAD2L1, MAF, MAL, MAML2, MBP, MCL1, MCM10, MCM2, MCM3, MCM4, MCM5, MCM6, MCM7, MELK, MICOS13, MIS18A, MIS18BP1, MKI67, MLLT6, MND1, MRPL27, MRPL37, MRPL51, MSH2, MSH6, MT-ND3, MT2A, MTHFD1, MX1, MXD3, MXD4, MYB, MYBL1, MYBL2, MYDGF, MYL12B, MYL6, MYO1G, MZT1, MZT2A, MZT2B, N4BP2L2, NAA38, NACA, NAMPT, NAP1L1, NASP, NBDY, NCAPD2, NCAPD3, NCAPG, NCAPG2, NCAPH, NCF1, NCOA7, NDC80, NDFIP2, NDUFV2, NEDD9, NEIL3, NEK2, NFAT5, NFE2L3, NFKB1, NFKBIA, NHERF1, NICOL1, NKG7, NMB, NME1, NOP53, NOP56, NR3C1, NR4A1, NSD2, NUCB2, NUCKS1, NUCLEOLIN, NUDC, NUDT1, NUDT21, NUF2, NUSAP1, ORC6, OST4, OXCT1, PA2G4, PAG1, PAICS, PARP1, PARPBP, PASK, PBK, PBXIP1, PCLAF, PCNA, PCNT, PDCD4, PDE3B, PDE4B, PFDN5, PGM2L1, PGP, PHACTR2, PHF11, PHF19, PHLDA1, PHTF2, PIF1, PIK3IP1, PLAAT4, PLAC8, PLCG2, PLK1, PLP2, PMVK, PNISR, PNRC1, POLD3, POLQ, PPM1G, PPP1CA, PPP1R15A, PRDX2, PRDX3, PRDX4, PRIM1, PRKDC, PRNP, PRR11, PSIP1, PSME1, PSMG1, PTGES3, PTMA, PTPRC, PTTG1, RAB11FIP1, RAB8B, RABAC1, RABL6, RACGAP1, RAD21, RAD51AP1, RAD51C, RAN, RANBP1, RAP1A, RASGRP2, RBBP7, RBBP8, RBM17, RBPJ, RCBTB2, RECQL, REL, RELB, RESF1, RFC2, RFC3, RFC4, RGCC, RGS1, RGS10, RGS16, RILPL2, RNASEH2B, RNASEH2C, RNASET2, RNF19A, RORA, RPA3, RPL10, RPL11, RPL13, RPL14, RPL18, RPL19, RPL21, RPL26, RPL28, RPL30, RPL31, RPL32, RPL34, RPL35A, RPL36AL, RPL37, RPL39, RPL39L, RPL41, RPL9, RPLP1, RPS10, RPS12, RPS13, RPS14, RPS15, RPS15A, RPS19, RPS23, RPS24, RPS25, RPS26, RPS27, RPS27A, RPS28, RPS29, RPS4Y1, RPS8, RRM1, RRM2, RRP15, RSRP1, RUNX3, S100A11, S100A4, S100A6, S1PR1, S1PR4, SAC3D1, SAE1, SAMSN1, SARAF, SASS6, SAT1, SATB1, SBDS, SDF2L1, SDF4, SEC61B, SEC61G, SEC62, SELENOK, SELENOS, SELL, SENP7, SERBP1, SERINC1, SESN3, SET, SFPQ, SGO1, SGO2, SH2D2A, SH3BGRL3, SHCBP1, SIVA1, SKA1, SKA2, SKA3, SKIL, SLA, SLAMF1, SLBP, SLC25A5, SLC35D2, SLC5A3, SMC1A, SMC2, SMC3, SMC4, SMC6, SNRNP25, SNRPB, SNRPD1, SNRPE, SNRPG, SNX9, SOCS1, SOS1, SPAG5, SPC25, SPDL1, SPTBN1, SQSTM1, SRGN, SRSF10, SRSF2, SRSF3, SRSF5, SRSF7, SSR4, SSRP1, STAT3, STIL, STK17A, STK17B, STK4, STMN1, SUB1, SUPT16H, SUZ12, SYTL3, TACC3, TAF15, TAF7, TAGAP, TALDO1, TANK, TAPBP, TBC1D4, TCF19, TCF7, TCP1, TFDP1, TGFBR2, THRAP3, TIGIT, TIMP1, TK1, TLE4, TLE5, TMEM106C, TMEM123, TMEM160, TMEM273, TMPO, TNF, TNFAIP3, TNFAIP8, TNFRSF14, TNFRSF18, TNFRSF1B, TNFRSF4, TNFSF10, TNFSF13B, TNFSF14, TNFSF8, TNIP2, TNIP3, TNRC6B, TOMM7, TOP2A, TOPBP1, TOX2, TP53INP1, TPGS2, TPM4, TPR, TPT1, TPX2, TRAM1, TRAT1, TRIM22, TROAP, TSC22D3, TSHZ2, TSPAN2, TTC3, TTF2, TTK, TUBA1B, TUBA1C, TUBB, TUBB4B, TXN, TXNIP, TXNRD1, TYMP, TYMS, UBALD2, UBC, UBE2C, UBE2S, UBE2T, UFM1, UHRF1, UPP1, UQCC2, USP1, USP15, VAMP2, VDAC3, VRK1, WARS1, WDR1, WDR76, WHAMM, XAF1, XBP1, XPO1, XRCC5, XRCC6, YBX1, YEATS4, YPEL3, YPEL5, YWHAH, YWHAQ, ZBTB1, ZBTB20, ZDHHC12, ZFP36, ZFP36L1, ZFP36L2, ZNF267, ZNF706, ZWINT
